Paper: PMC11876361
Source: Rummagene, which extracts columns of genes from supplementary tables. Genes are given as human symbols even where the study used another organism, and not in the table's order.

Column: 41598_2025_91625_MOESM2_ESM.xlsx-pyroptosis-id
Genes (337): H2BC4 H2BC9 IRAK3 TNFSF13B TET2 GSDME CEP55 BAK1 METTL14 CASP9 RIPK3 NOS2 H2BC26 H3C7 GLMN ANXA1 CD14 NEK7 RBBP4 IKZF1 CHRFAM7A CDK9 PTPN11 SMIM1 STXBP3 HSP90AB1 NLRP13 TP53 CEBPB H4C2 H2AC4 PRF1 H3C10 TNF IL1B IL18BP EPHA2 MMP1 VDR PGF HSP90AA1 IRF1 H2AC20 GZMB GBP1 NLRP9 LYST GSDMD CAMP SUZ12 TLR3 H2AC6 HMGB1 H2AC18 CASP1 H4C4 PKN2 H4C5 H2AB1 ZDHHC1 H4C12 BTK TRIM21 TRAF6 TFAM CHMP4B CXCL8 PTGS2 DPP9 H3C12 BNIP3 NLRC4 H2AJ TRIM24 DNMT3A TREM2 H2AC14 TRIM31 CHMP4A VCAM1 DPEP1 KIF23 BRD4 H2AZ2 PRMT5 SERPINB1 TLR8 H2BC14 PPARG IL27 TFAP2A TLR9 H3C13 UBR2 PRIM1 PANX1 STING1 H2BC13 CHMP3 GSDMB FGF21 IL13RA2 STAT3 H2BC7 CASP4 TUBB6 CLEC5A AKT1 CAPN1 USP47 ADORA3 H3C8 H3C4 CDC37 H3C2 PIF1 MST1 EEF2K LOC102724334 ATG7 APOE IL32 ZNF532 MELK DRD2 CPTP CASP8 PTEN SEC22B RBBP7 MEFV IL18 AIM2 CTSG ZBP1 MPEG1 BSG TP63 SESN2 AGER CHMP4C IRF2 DNMT1 ANXA2 MLKL NLRX1 CHMP6 APOL1 ICAM1 LY96 SIGLEC14 PRKN IL36G TSLP NFS1 BIRC2 EGFR SLC16A4 OSM NLRP3 SNIP1 H2AX CRTAC1 GSDMC NLRP1 MKI67 VPS4B IRGM IL13 SCAF11 IKBKE STXBP2 PDCD6IP POLA1 H4C11 H3C15 FOXO3 TCEA3 H2BC3 H2BC15 ANO6 NINJ1 BAX MAPK14 NFKB1 EED FMR1 H3-3A H4C8 H4C15 SUGT1 SEZ6L2 PYCARD GZMA H4C6 MDM2 BCL2 YWHAE GPER1 BST2 CD274 MRE11 NAIP CYCS H2AZ1 ERP44 STK4 METTL3 CASP6 NOS1 SETD7 UBE2D2 CHI3L1 H2AC7 SDHB H2BC11 H4C3 TREM1 RIPK1 FNDC4 MYD88 IL36B FADD SLC30A7 HTRA1 FPR2 PRDM1 ATG3 HUWE1 NEDD4 NDUFA13 E2F4 PRIM2 H4C13 LRPPRC FOXP3 NCR1 ASIC1 USP8 CHMP7 PCSK9 PKM IFIH1 VPS28 ADORA2A H2BC12 CHMP2B YWHAZ BECN1 H4C1 DDX3X IL1A BIRC3 MAP3K7 PARP1 BRCC3 PAK2 H4C14 IFI16 GSDMA ABL1 H3C3 RNF103-CHMP3 FNDC5 H4C9 ADORA1 TRPM2 GJA1 PRTN3 CHMP1A ATF6 NFE2L2 H3C6 ELANE H3C1 MALT1 TLR2 NLRP6 H2BC17 H2BC8 BHLHE40 VTN DNMT3B UBE2D3 ADORA2B APIP CASP5 DUOX1 H2BC5 H3-3B H2BC21 APAF1 H2BC1 HDAC6 CHMP2A PYDC2 MUC20 RAB5A H3C11 CTSV GSTO1 CASP3 H2AC8 POP1 GBP5 DPP8 POLA2 DHX9 CGAS ALK NLRP7 USP24 JUN VIM NR1H2 CSNK1A1 BHLHE41 H3C14 UTS2 H2BC6 USF2 ORMDL3 UCP1 SIRT1 SQSTM1 GSK3B H2BC10 TXNIP PECAM1 EZH2 P2RX7 H2AC19 IRF3 ACE2 IL1RN CARD8 ELAVL1

Column: 41598_2025_91625_MOESM2_ESM.xlsx-parthanatos-id
Genes (23): AIFM1 DIABLO MAPK8 RNF146 PTEN MCL1 TOMM20 DDB1 ADPRS DCAF10 CUL4A PARP1 OTUD1 GPX4 SQSTM1 NAMPT FEN1 CAST ESR1 RAB33A AIMP2 ESR2 RIPK1

Column: 41598_2025_91625_MOESM2_ESM.xlsx-necrosis-id
Genes (458): LITAF TRAF3 HLA-C NHP2 FCGR3A CFLAR SLC2A1 LTA MYLK LPL ADAM17 IL4I1 ICAM1 MMP1 TNF IL13 SLC25A19 BIRC5 GSDME ACTA2 CHUK CDKN2A IL6R C1QTNF7 HLA-DQB1 C1QTNF9B CST3 CASP9 APOB PSMD2 SRC PLA2G4A IRS1 IL6 KITLG TRADD CD4 PPARA F5 CDKN3 FABP1 ELANE TGFB3 MAP3K7 IL2 IKBKB IFNGR1 BAX ACP5 IL18R1 SOD2 IL32 KRT18 OLR1 RTEL1 TNFRSF18 EGR1 CREBBP NPPA VEGFA TGFA CASP4 FLNC CYCS INS MED12 MMP13 HLA-B VDR TNFSF11 IL1R1 PRF1 REN COL5A1 TRAF4 POMC MET MYC TNFRSF1B CSF1 BAK1 ALB LEP C1QTNF8 MPO SCARB2 ADIPOQ CD14 IFNB1 CTSK MECOM TLR2 ITGB3 TNFRSF13B TNFRSF6B UMOD POLG2 CD8A PTX3 HLA-A ACE2 HGF STAT4 XIAP LOX JUN PRKN IKBKG MMP12 EDA2R IL12A FASLG ELP1 TLR9 TP53 IFNA1 IL2RA PLOD1 C1QTNF9 RIGI TINF2 VWF ALOX5 CXCL10 ADAR RANBP2 TNFRSF17 NOS2 C1QTNF5 NDE1 TRAF1 CCL20 CPT2 SGCA TNFSF18 TRAF6 TNFSF13B IFNA2 BAG4 IL5 F2 TNFRSF21 IBSP ITGAM SPP1 CSF2 LIF BGN CASP3 BIRC3 HIF1A CASP5 APOA1 DKC1 RIPK1 BMP6 TRAF2 TNFRSF25 ACAN MT-CO1 GBA1 PARN PRL LTB ESR1 LBP CCL11 TGFBR2 SAMHD1 FOXE3 USB1 CD70 FCGR2A NLRP3 CCL4 IL12B IL1A NUP62 CD40 SMAD4 TNFAIP1 MAPK8 IL6ST PTGS1 BIRC2 C1QTNF6 CD27 TIPE1 SMAD6 MMP8 NFE2L2 RB1 EGFR CD36 ACE PIK3CA MT-ND6 TIPE2 IFNG TREX1 IRAK1 BPI WRAP53 SRFBP1 RUNX2 MMP2 MYH11 COL3A1 PIK3C2A C1QTNF3 AFP NPM1 THBD TRAF5 ADAM10 MAT2A PTPRC CTNNB1 EDA MAPK1 CXCL8 TLR3 TNFSF15 TIPE3 CASP7 PROS1 COL1A2 LCN2 MMP14 HBB NFKBIA FOS INSR MAP3K1 COMP EGF TNFAIP6 GATA4 HLA-DRB1 PARP1 BCL2 GNPTAB SH2D1A F10 TGFB1 FBN2 HSPA1A IL1RN IL15 APOH NOTCH1 MLKL IRF3 ADAMTSL2 PPARG EDAR C4A TNFSF4 CTLA4 MBL2 SMPD1 SIL1 IKZF1 MATN3 ANXA5 PTGS2 TNFRSF14 MFAP5 TNFAIP2 SMAD3 UBC NR3C1 TRAP1 SMAD2 TNFRSF8 SLC2A10 DVL3 HMGB1 NGFR GAPDH GZMB ITGB2 TNFAIP8 JAK2 C1QTNF2 KRAS RIPK3 CDH23 EXT1 TNFRSF11A HEY2 HSP90AA1 TRPS1 VCAM1 DNM1L OPTN ACTA1 MEFV IL23R TNFSF8 SOD1 CAT SERPINA1 CBS C1QTNF4 COL5A2 CASP10 MAPKAPK2 MB C1QTNF1 IL4 EP300 ZFP36 BMP2 MAP3K5 COL2A1 STAT1 FAS MMP9 NOP10 PTPN11 OTULIN EPO BMP7 CASP8 NFKB1 CCL5 ADA2 CCR6 MAPK3 IL11 IL1RAPL2 HP BRAF EDN1 TLR4 SERPINE1 IL7 STING1 OGA ADAMTS2 THSD4 TNFRSF13C STEAP4 TNFSF9 CYLD IL2RB TIMP1 ANGPT1 SELL TNFSF12-TNFSF13 RELA TNFRSF1A ERAP1 TYK2 TNFRSF12A SLC22A12 FADD BGLAP F3 CXCR3 BCL2L1 TNFRSF4 TNFRSF11B IL17A B2M MYD88 COL1A1 TONSL TNFRSF10B CRP CTC1 APOE MMP3 TGFB2 TNFSF10 NEK9 MAP3K14 TNFSF13 FBN1 NTRK1 TNFSF12 TICAM1 FGF2 IGF1 FN1 SELE FLNA ARSB MAPK14 TRPV4 STAT3 PIK3CG CASP2 CASP1 TNFSF14 DSPP POLG STAC3 CCR1 PECAM1 TNFRSF10A SERPINC1 TNFAIP3 HAVCR1 IGFBP3 MT-ATP6 JAG1 TIMP3 ENG MTHFR PROC GHRL SELP PSTPIP1 IL10 IL1B TNFRSF10D TNFRSF9 TERT TGFBR1 HMOX1 BID THBS1 CCL2 IL33 ROBO4 MIF RELT CD40LG IL18 CSF3 LTBR CREB1 CCL3 GPT SP1 WNT5A NOS3 RYR1 NOD2 TYMS SLC17A5 NAGLU ELN TNFRSF19 IL3 APOL1 AKT1 PRKG1 CALCA FGFR1 TANK TNFRSF10C IRF1 PTH AGER RETN

Column: 41598_2025_91625_MOESM2_ESM.xlsx-necrosis_like_morphology-id
Genes (73): FOXP3 CASP9 AIFM1 LETM1 ANXA5 PGR TNFSF15 TNFRSF12A SP1 IFNG BCL2 HIF1A HSPA5 XBP1 PLA2G7 TYMS IL2RA AKT1 PDLIM1 SLC2A1 TNFSF12 ENDOG MAP1LC3A ATG4B MBL2 BCL2L1 KRT5 FASLG PAFAH1B1 GP6 RIPK1 HMGB1 TNFRSF10A TNFRSF6B CASP2 AURKA NRIP1 PRKAA1 MYO10 VIM CAT CASP1 CASP3 DIABLO PEPD FAS ABL1 CASP8 TNFRSF1A TP53 BECN1 GAPDH IAPP CYCS GSS MYC NLRP3 TNFSF10 CAPN1 HTRA2 ENO1 RAC1 USF3 PARP1 RPAIN FGF14 KRT20 BAX TKT BNIP3 TNFRSF10B NFKB1 ATG3

Column: 41598_2025_91625_MOESM2_ESM.xlsx-necroptosis-id
Genes (489): PRKAA2 RPL3 ARHGEF2 KRT9 SQSTM1 FUS UBE2D3 SMN2 EIF4EBP1 CASP10 PRKN SERTAD1 NFKB1 BAX PSMA3 HOOK1 UBC PABPC1 TYRO3 IFNG SKP2 STAT3 C20orf204 LAMP2 XRCC5 HSP90AA1 RPL5 PTPN6 KRT14 S100A10 LRP1 CD40LG PRSS1 KRT10 CHMP4B TNFRSF10A RPL9 RPS13 RBMX KLF6 ZNF7 LARP1 PAWR EEF1A1 C9 AIFM1 SP1 DNM1L CUL4A TPM3 ESR2 TRIM28 GSDMD CD274 KRT19 SRC USP22 EGR1 GSN METTL3 FKBP1A MAPK1 DDX3X TUBB6 BBC3 GSK3B RNF31 NLRP3 SMN1 HGF TNFRSF21 TBK1 CDC7 AHR LITAF DYNLL1 TXN FLNC RELA PCBP1 DPEP1 RPS29 GSK3A KIF11 TNIP1 BAG2 TUBA1C BAP1 RPL7A UVRAG KRT5 MAPK14 TET2 MIB2 TRPC6 PDLIM7 KLHDC10 DIRAS3 CLTC YWHAG C7 FIP1L1 AGO2 VDAC2 KRT7 HSPA9 PARP1 MYO6 RIPK1 PTEN BUB1B TNF HSPD1 HSP90AB1 LGALS3 FAP NSUN2 PKM FASN IL24 AIM2 TUBA1B AIFM2 HNRNPL MAPKAPK2 TRAF5 MAP1B VIL1 DIABLO SLC25A1 SLC25A37 TNFRSF1B MAP1LC3A HMOX1 DDX17 MAPK3 CALM1 TNFSF10 FADD ANXA1 RIGI SNCA LEF1 PGAM5 IRF3 TIMM50 KL RPL26 CLEC7A RPL11 BCL2L1 IL37 AGFG1 DSTYK ACHE IPMK KHDRBS1 EEF2 RPL13A IFNB1 PKP2 CALM2 PNKD CTSD TNFRSF25 COPB2 PIKFYVE PYCARD GNLY AXL HTRA2 ATAD3A IL4 CYLD SFPQ CCT6A SPATA2 IVNS1ABP NPM1 TANK TGFBR1 STING1 IDO1 RPL22 EMD RPS14 IKBKG TRADD TNIP2 MRPS12 G6PD PADI4 BCLAF1 MYL6 NOX4 HSPA1B CHUK RANBP2 PRKAA1 TNFSF12 FLT3 ID1 RPS27 GOSR1 TNFRSF8 TRIM24 RIOK1 RPLP2 DNAJA2 CCL2 NFAT5 PLEC PRDX1 RPL7 RBCK1 FAS HSPA8 RPL15 RPL10A EPAS1 MTOR C5 TLR4 KRT2 SIRT6 XRN2 FNDC4 TAB3 BCL2 CXCL1 MVP TNFAIP3 HNRNPH1 OTULIN TNFRSF1A IGF2BP3 FMR1 TP63 KIAA1191 ATP2A1 MAP3K7 TUBB4B TPM2 FASLG SRSF1 PSMC4 ACTB AURKA TAB2 RPL35 RIPK3 PPP1R3G OGT CAPZA1 COXFA4 HNRNPA1 AVEN SHARPIN BANF1 ACVR1B AURKC ZBP1 TRAF3 TAB1 SF1 RPS26 RPS10 KRT6A TP53 RPS6 HNRNPH3 CADM1 MYO5A RPS20 CCT3 PPM1B KRT16 ITPK1 HNRNPF UBE2L3 RPS19 MYC UHRF1 NRIP1 PAK1 HSPA4 SYNCRIP SVIL RPS3 TLR3 XRCC6 XIAP TARDBP RARG NUCLEOLIN NFE2L2 DRD2 SOX17 FNDC5 PRPS1 ASIC1 IKBKB RPS17 SLC16A1 PPP1CB CCNT1 MPRIP AFP AFG3L2 MMP13 SLC25A10 RPL23A IGF2BP1 NAT2 MYO1C TUBA4A CDC37 YWHAE BRD4 RPS12 TICAM1 CBL FPR1 STUB1 RPL12 CYP3A4 KRT1 TUFM CALU SIRT3 C6 KRT86 BRAF BMI1 DDX5 SLC39A7 MERTK SLC30A9 EGFR PINK1 JAK1 SNRPE MEFV CHMP1A LRRFIP2 FLOT1 APC TRAF2 PTGES3 ELAVL1 NFKBIA RCN1 PITPNA RPS16 RPS23 TRAF6 PARK7 BIRC3 NOD2 TNFRSF10B SSBP1 SLC25A6 HSPA1A VIM FLOT2 MAPK8 CTSL S100A4 TSC2 COPS2 VCP DAPK1 EZH2 MIF CPSF3 OPTN PABPN1 PFKL CALM3 NUP214 UBR2 CASP8 CERK IQSEC1 CASP6 CFLAR UCHL1 GJB1 DNAJA1 RPL27 AP2B1 ACTC1 LTBP1 KRT8 PYGM IDH1 PGLYRP1 COPA XBP1 PANX1 LGALS1 CTSH IL1A CCT5 CXCL5 IKBKE ULK1 RPL4 FLII XRCC1 TCP1 MLKL PDCD6IP MKRN1 AP2S1 CDK9 SFTPA1 CTSS MYH14 CPSF6 HNRNPA2B1 MYH9 SLC25A5 CAD UGDH TRPM7 GJA1 TUBB4A PDIA4 CASP2 CTSB AHSG HPRT1 ATG5 RB1 NGFR ADAMTSL4 HIF1A NFS1 STK38 TPM1 BDNF RALBP1 MPP1 IDH2 CNBP CD74 HNRNPM PRPF8 BECN1 KRT18 TCOF1 SGK1 BNIP3 BIRC2 HSPA5 EIF4B H1-5 GBE1 S100A6 EIF2AK3 RIPK2 ATF4 SOAT1 RPL13 PELI1 IRAK1 SIRT5 PLK1 RNGTT CASP1 TNIP3 CLINT1 SIRT2 CDKN2A RPS24 HMGB1 CCT8 TP53I3 CEP170 EIF2A NQO1 TNNT2 PCM1 GPX4 CHL1 SLC25A13 HNRNPU BID

Column: 41598_2025_91625_MOESM2_ESM.xlsx-lysosome_dependent_cell_death-id
Genes (192): CTSB CLCN7 IL1R1 CD86 RPTOR SHFL MAEL CD274 TRIM28 CALCOCO2 PHLPP1 CD1D ARSA STUB1 TAB3 MTOR UBE2D2 TIFAB MREG IL1B IAPP UBB HMGB1 CBL ITGA5 MITF GABARAPL2 SBF2 RIPK3 AQP2 NLRP3 IRAK1 SCFD1 CTSV NUMB PKLR STX5 ATG5 PDE1C JAK2 SERPINB3 TGFBR2 VPS11 CTSL TRAF2 CSNK1E EI24 IL6ST ULK1 KCNB1 VPS16 CUL1 YAP1 GABARAPL1 FOXO3 CDK4 ILKAP STX6 ARL8B PRKAA1 PTPN11 RAB5A MSTN CTSD ABL1 VPS41 SMCR8 SHC1 UBE2E1 CBLL1 BCL2L11 MCOLN2 IKBKB SEC22B PLEKHM1 LAMP2 HGS TRAF6 PARK7 TP53 PPARG ACP2 PPIA MAPK14 AHR CAPN1 SQSTM1 VAMP8 PKM VTN DDR1 PDCD1 UBE2D3 SIGLEC15 IFNAR1 CD36 ROBO3 STK4 TAB2 PARP1 XRCC5 MAP3K7 RPS6KA3 ATM RB1CC1 RNF41 ULK2 HSPA5 GSK3B ATG13 HCK RPS27A FYCO1 AGFG1 TSC1 SNAP23 CSNK1A1 CTNND1 TNF BECN1 GDF15 NOTCH3 UBE2D1 AKT1 VPS4B CTSK APOD LAMTOR5 IGF1R IL6 VAMP7 BACE2 ICAM1 SLC1A5 SRC PROM1 MAP1LC3C SIRT1 MCOLN3 TNK2 CACYBP CDK6 CFLAR SMPD1 KDM7A HSPA8 EGFR C9orf72 MAP1LC3B EGF VHL ROR2 HDAC6 VPS33A IRF3 DAPK1 CBLB VPS18 GBA1 LAMP1 ABL2 MCL1 GABARAP LGALS8 TFEB UBC ANXA2 MAP1LC3A MCOLN1 FLT1 SLC2A12 ATG4A TSC2 NLRP6 NCOA4 ATP13A2 CLDN5 RIPK1 PEBP1 RAB7A RAB21 VCP DACT1 CHEK1 HIF1A GAA STK11 GABRA1 PTGS2 IFNGR1 NEDD4 GPSM1

Column: 41598_2025_91625_MOESM2_ESM.xlsx-intrinsic_apoptosis-id
Genes (492): VIM STK3 HSPD1 HSPA1A F8 YWHAE MYBPC3 AKT2 IER3 MOAP1 BCL10 SP1 HSP90AA1 LGALS3 RPS6KB1 CAPN2 TLR2 CCNB1 ACTC1 NAIP MAPT TNFSF12 TNFRSF12A TRAF2 PCNA PPM1D FAF1 DAXX PIK3CG OPA1 TRAF3 BRCA1 PRKCD BID GZMB IL2RA KLHL9 BNIP3 PAWR STYXL1 TRAF6 TNFSF13B TGFB1 FOXP3 CCAR2 BAD IGF1 EGFR BECN1 IRF1 AEN IFNA1 HGF HIF1A CD69 DDIT3 BIRC3 RAF1 PAK2 TAF6 ESR2 FUT2 ACHE MADD ERN1 FASLG PML CDK2 CASP5 PRKCE PTPA ATRAID DFFA EP300 CTSB APP PPP1R15A CASP8 MPZ BCL2L2 SYVN1 RET ATG5 DDIAS PIK3R1 MMP9 BAG6 GSDME LAMP2 PIK3CA TNNI3 XAF1 SPP1 YWHAH TIA1 NOTCH1 ABCC1 TNFRSF10B PTPN11 CREB1 TRADD MAPK3 PSEN1 ICAM1 CD274 MAPK1 BMF TP73 STK24 MYH7 CSNK2A2 GSN CHUK KRT18 MCL1 PDCD10 STAT1 CD40 F9 SOD1 FGFR1 TNFRSF1B VWF ATF2 NFE2L2 BIRC5 LDB3 ACTN2 BCL2L14 TGM2 BMP6 HMGB1 EIF5A CASP6 ECSCR SPHK1 BAG3 STK4 VDAC1 MDM4 HSPB1 CXCL8 BCL2 S100A9 CSF2 INS IL5 CASP8AP2 TOP1 SQSTM1 TNFRSF10C NOS3 PPP1R13B PLK1 TXN CLU CDK5 SCN5A RASGRP1 MEF2A TCN2 BAX PDCD6 FGFR3 SFN ABL1 HRAS XIAP BIRC7 PMAIP1 FLT3 MT-CYB RIPK1 STK17B NKX2-5 TRIAP1 JAG1 TMEM43 SOD2 STK11 BIRC6 IER3IP1 TNF SUMO1 SREBF1 CAST BCL2L11 TAFAZZIN NUPR1 MAPK10 CD4 BNIP3L CARD8 PRKD1 FHIT CYCS PDCD6IP PPIA PRKN PRKCI H2AX MAP2K1 PRPF8 PYCARD TNFRSF21 PRKCB HIPK2 HDAC1 CASP9 AATF HINT1 BCL2L10 CASP14 IRF3 MTOR CDKN2A FLNC GDAP1 TTN NLRP1 TERT CAT ESR1 CTLA4 YWHAB TRAF1 JUP IL6 AKT1 RIPK2 DNM1L ERBB2 PCSK9 CBL IFI27 CASP10 MAPK8 YWHAQ RNASEL AKT3 BCR PPP1R13L FADD PDCD4 LRP2 LGALS1 TCN1 EGF PARP1 ATR IGFBP3 MAP3K1 WWOX HRK BCL2A1 BCAP31 CAAP1 TNFAIP3 ATP1A1 SRC YAP1 F2 GAPDH BAG1 NGFR KAT5 PTPMT1 PPARG MIP GJA1 F10 LMNA DFFB F3 SLC25A4 DSG2 AR KRAS MET TET2 SNCA CCAR1 STIM1 LCK TSC2 CAV3 IGF1R F11 PERP IL2 KDR NQO1 CXCL12 ERBB3 DAPK3 CSE1L IRS1 NGF RIPK3 DYNLL1 MAPK14 BOK CDKN1B PTPN13 TNFRSF10D CDKN1A BCL6 CD40LG TNNT2 EPO HSPA4 PTGS2 CASP2 TNFRSF10A TLR3 BCL2L13 SOCS3 CASP7 CAV1 ALOX5 OPTN MAPK9 MAP3K5 HDAC9 SH3KBP1 ELAPOR1 CASP4 SIVA1 PIM1 NPM1 CCNA2 PKP2 DMD TNFRSF1A NDRG1 GSK3B ACTA2 MYC AIFM1 IKBKB BIK NFKB1 MAPK11 SIRT1 GDNF MMP2 RB1 IL4 SEPTIN4 CREBBP CFLAR TP63 HSP90AB1 PRKCA PTEN ATM GORASP1 NRAS UACA YWHAZ DIABLO CHEK2 TNFRSF25 E2F1 NFKBIA CTSD F5 BIRC2 MKI67 VEGFA ACVR1 TNFRSF11B CASP1 MDM2 STAT3 BRAF SHC1 C1QBP TMBIM6 MAPK8IP1 CDC25C YY1 CIAPIN1 IFNG IL10 DSP PRF1 ANXA5 GDF15 TPM1 IL15 PLEKHF1 FOS CDK4 FASN TIMP1 BAK1 CBLIF TP53 ENDOG CD27 CARD16 DYSF NR3C1 CCND1 IL1B VHL RNF7 CSNK2A1 RPS3 CRADD IL3 LIM2 MAP3K7 IL13 API5 CDK1 MYH6 EIF2AK2 RELA NOL3 FGFR2 STAT5A ALB IL24 GSDMD LMNB1 RARA MLH1 BCL2L1 TP53AIP1 BFAR YWHAG DAPK2 CASP3 HSPA5 CXCR4 XBP1 ADA BRCA2 PTK2 BDNF CUBN TNFSF10 BMP4 PDCD1 CCL2 AREL1 JAK2 FAS EZH2 HMOX1 NR4A1 SMPD1 CHEK1 VCP FGF2 AVEN CDK6 JUN MFN2 MYL3 APAF1 ITPR1 SOS1 ABCB1 PDCD5 IKBKG CADM3 DES ACIN1 MAP2K4 KIT CDKN3 BBC3 PIDD1 FOXO1 TLR4 HTRA2 JAK3 JAK1 CTNNB1 NTRK1 RAC1 TNFSF11 FOXO3 DAPK1 PEA15 TP53BP2 NOS2 CDH1 CDK11B

Column: 41598_2025_91625_MOESM2_ESM.xlsx-immunogenic_cell_death-id
Genes (494): BMP2 ABCG2 THBD GPC3 CALM1 CD69 GNAS MDM2 IL3 PNP CD27 CD40LG IL11 NRG1 PTPN22 TNFRSF10B MLH1 TGM2 CCR6 STAT5A RB1 TLR3 CXADR SOD1 CD4 FGF1 MMP3 CD8A CD81 CHGA BSG CD38 APP CD2 CD80 NFATC1 MCL1 TNFSF13B PTCH1 MAPK1 ERBB3 CALR GRP DNMT3A MME POU5F1 SOX2 VDR NEUROD1 CD99 GATA4 CEACAM3 NOTCH2 AREG CXCR3 TF BAP1 PTPN11 ALK NFE2L2 C3 BRCA2 PLAT MYL2 SCN5A CD19 CSF1R SYK CREBBP IL2 SCN4A TLR7 TTN CEACAM1 H2AX MS4A1 MMP9 CD44 SPP1 SELL ANXA5 CD36 SMARCA4 CSF1 KCNH2 CYP2A6 TRG HMGB1 BRCA1 CEACAM6 RHD CP NGFR CD55 VCAM1 MAPT IL15 NLRP3 C11orf65 MUC1 CXCL10 NFATC2 MAPK8 PLAUR ITGA4 EGR1 PARP1 ICAM1 CIITA TNFRSF10D RELA SP1 IL21 IL12B ITGA2 VWF KIR2DL3 PTGS2 MBP PDGFB EGF HLA-G HSPB1 ANXA2 IL4R ALPP PRKCB DSE ROS1 TNFRSF1B VTCN1 ENG CD79B MPL CDKN3 KRT8 MUC4 CDKN2A TNFSF10 CD28 CTLA4 NTRK1 MPO FYN FBXW7 ARID1A CYCS BRD4 NES AURKA ACE BMP6 ALB MSN TBK1 TP53 RET PCNA ADAM10 CD86 FASLG SERPINA3 GLB1 VEGFA CD68 CASP1 TNFRSF1A ICOSLG B2M IL1B FGFR1 F2 HSPD1 NRAS F5 PDGFRA TXN MIF CR2 CHAT ERBB2 BCAP31 CCL3 GZMB TGFB1 CAT MAP2 CD247 HFE KRAS BAX MMP2 STAT3 TERT MAPK14 LEP CD46 FHIT BAD DDX3X CD33 ITGB2 S100B LMNA CEACAM5 CEP85L HLA-B TJP1 DPP4 FOS VIM PIK3CA HLA-DQB1 ABL1 IGF1 CCND1 BMP4 CASP6 MYH9 CYP1A1 RIPK1 NR3C1 PTHLH CALCA THBS1 NFKBIA AKT1 CD274 KRT19 ERBB4 ENO2 CDH1 TH TGFB2 HGF ANXA1 HBG1 SLC4A1 SOX9 ANPEP TRAF6 NCAM1 BIRC5 HSPA5 BECN1 TLR2 BID MYD88 BCL6 TNFRSF11A KDR PLA2G6 IL1A ATM CCND2 HMOX1 CASP3 POLE PARK7 CAV1 CCR7 VIP MMP14 PDX1 BIRC2 CFLAR TFRC HLA-A NUMA1 IRF1 AHR HRAS HSPA8 TNFRSF10A IL13 XRCC5 FCGR2B IFNA1 TSC2 ITGAM BMI1 CD79A THY1 XIAP ABCB1 ITGAV CALM2 GAPDH GFAP BIRC3 BRAF IFNG NT5E MYCN SEMA3A SST CA9 STAT1 LTA PMS2 ATR CXCL12 NANOG KITLG MTOR MKI67 JAK2 EPCAM IRF4 CR1 CDK4 NTRK3 IL2RA PRKDC CASP9 ITGB1 ELN CASP8 IDO1 APC FGF2 ABCC1 KLF4 IL10 IL6 TCL1A FGFR4 LEPR TNFRSF8 E2F1 CD59 TIMP1 EPAS1 CD3E HLA-C CTNNA1 ALCAM ICOS CACNA1A TGFBR2 EGFR BTK BCL2L1 VHL TLX1 CLU IL17A SHC1 FUS BGLAP CD70 HDAC9 PSAP MYLK WT1 TP73 NEDD9 CDK1 FAS IGF1R MMP1 SRC PVR KLRK1 SELE ITGA6 SELP PROM1 APOB LGALS1 PRF1 TSC1 PTEN SMN1 CTSD CD14 TRB PRKCA AGER MSH6 VCP FH HAVCR2 PPARG CSF3 CD22 IL2RB F3 CCL5 ADA NFKB1 PSCA ITGA2B FOXP3 ANTXR2 TNF FLT3 ING1 COL2A1 INS PDCD1LG2 XRCC6 RAC1 CREB1 BAK1 IL6ST NPM1 IGH TRA KIT HSP90AA1 CD47 TOP2A IDH1 ITGB4 NECTIN1 TNFSF11 NGF GBA1 CD40 IL7 BCR IL4 NTRK2 PDPN AFP BCL2 FANCD2 CD209 PLAU RIPK3 TET2 KIR2DL1 ANK2 EPHA2 CDK6 HLA-DPB1 JUN ATRX TRD RPS27A FGFR2 PIK3R1 CALM3 MYC GRN ETS1 THPO LHCGR MAPK3 SNCA JAK1 EIF2AK3 HLA-DRB1 TGFA CASP7 IL5 TNFRSF10C LIG4 NOS2 CXCR4 SERPINE1 FN1 TTR HSPG2 ITGB3 HSPA4 CSF2 MITF CDKN1A SOD2 ELANE PDCD1 IFNB1 STK11 HIF1A CD34 IL18 TYR CCL2 TP63 GSK3B CCR5 ITGAL TLR4 CXCL8 CTNNB1 G6PD PARD3 GATA2 FCGR3A FGFR3 P2RX7 EPO

Column: 41598_2025_91625_MOESM2_ESM.xlsx-ferroptosis-id
Genes (255): G6PD AEBP2 NQO1 PTGS2 CS MAP3K5 WIPI1 FBXW7 DUSP1 PML NGB ZFP36 ATG13 FH NOS2 CAV1 GPX2 MAPK9 PEX10 CD82 MT3 NOX5 TBK1 ACADSB CYBB PTEN PCK2 LIG3 CDCA3 MLLT1 LURAP1L SOCS1 OXSR1 PRDX6 PLA2G6 UBC AGPS EIF2AK4 NR4A1 ARRDC3 GSK3B BRPF1 NT5DC2 AURKA PEX12 CD44 SLC16A1 SUV39H1 RGS4 CYP4F8 TNFAIP3 LYRM1 TIMM9 HRAS IDH1 LPIN1 ENPP2 CXCL2 SLC2A1 SLC7A5 POM121L12 GCH1 TRIB3 ANGPTL7 MTCH1 TUBE1 USP7 LAMP2 ATG7 ASNS MYB DRD5 SRXN1 TXNIP SAT1 FAR1 PSAT1 HSD17B11 MTDH FNDC5 BRD2 ANO6 PEX3 TMBIM4 RELA JUN ISCU CDKN2A FLT3 NF2 PARK7 NCF2 FXN ATP6V1G2 TXNRD1 SIRT3 KLHL24 ATG4D POR HILPDA TLR4 AQP3 MAPK8 GABPB1 TGFBR1 CDO1 ULK2 TSC22D3 SRC NFS1 TTPA PEBP1 STMN1 HIC1 IL1B HCAR1 EMC2 PEX2 PHF21A MAFG TFAP2C AQP8 FZD7 HERPUD1 PRKAA2 CHMP5 PROM2 GPAT4 INTS2 LRRFIP1 CARS1 SREBF1 CEBPG ALOX12B ACVR1B GRIA3 LCE2C HAMP DUOX1 NRAS OSBPL9 CAPG SP1 ATG3 ACSL3 RB1 SLC2A14 NR1D2 ACOT1 ALB SNX4 ALDH3A2 SLC2A12 PLIN2 VEGFA LONP1 TFR2 SELENOS YY1AP1 EGLN2 TP63 DECR1 CISD2 ATM GABARAPL2 RIPK1 PGD CDH1 NR1D1 EPAS1 MIOX NEDD4L FADS1 PHKG2 HNF4A PLIN4 MT1G BRDT P4HB HBA1 ATG16L1 PEX6 MAP3K11 SLC39A14 OTUB1 BRD3 DDIT4 SLC2A8 SCP2 PIR PRKAA1 DAZAP1 FADS2 CHMP6 SREBF2 BMAL1 PRDX1 GABARAPL1 CISD1 WIPI2 STK11 SMAD7 ATF2 SELENOI BACH1 GPT2 NNMT PANX1 DDIT3 GDF15 AMN ZFP69B MTOR CYB5R1 BCAT2 JDP2 ZNF419 DNAJB6 SETD1B CHP1 ACO1 IL33 MUC1 KRAS VLDLR CA9 AQP5 DCAF7 BID MAP1LC3A HELLS RPTOR MMD SLC2A3 DRD4 NOX1 ELOVL5 IFNG EGFR ALOXE3 DPP4 STEAP3 ALOX15B SLC2A6 NOX3 SLC1A4 FANCD2 ULK1 MMP13 BNIP3 HAVCR1 ABCC1 XBP1 DUOX2 YWHAE

Column: 41598_2025_91625_MOESM2_ESM.xlsx-extrinsic_apoptosis-id
Genes (488): BFAR NRG1 DAPK1 SMPD2 TGFB1 PAK2 NRAS EDN1 YWHAQ BCL10 PLG SMAD2 CCL3 MPO BAG3 PPP1R13B FAIM2 RET HTRA2 FADD CDKN1B NLRP1 BCL2L15 KAT5 CXCL2 PRKCD NUMA1 CASP2 CDK6 AVEN VHL ITPR1 TNFRSF10A HGF SPTAN1 CCNA2 PRKCI HSPA1A IGFBP3 XBP1 CASP5 CTNNB1 GDF15 PRF1 STK4 PRDX2 GZMB CLU PTPN11 BCL2L10 NTRK2 BIRC3 ABL1 CASP1 BNIP3 BIRC5 TGFBR1 SHC1 NGF BIRC7 CCND3 PIM1 MAPK10 WWOX STAT3 NOS1 CD40LG NOX4 F5 CDK4 PCNA SUMO1 IRS1 PEA15 GDNF P2RX7 RIPK1 SPP1 CXCR4 YWHAH PARP1 TRAF5 LGALS3 BBC3 FAS PERP ANXA5 CD36 TNFSF13B FAIM CDK5 DEDD2 IER3 IFIH1 TNF ENDOG KIT MOAP1 ESR1 THBS1 ANXA1 CD4 PCSK9 SFRP1 RHOA FN1 ICAM1 ITGAL CCL5 IL6 F10 STAT5B PTPA FAF1 CREBBP TLR4 LCK CCAR1 LTBR TNFRSF11B IL2 TNFRSF1B CCND1 CD80 GSTP1 APP PIK3R1 MMP9 HLA-DRB1 RB1 VIM DUSP19 NR3C1 MYC NOL3 EP300 BDNF MAPK14 HMOX1 ATR PRKCQ ERBB3 CTLA4 IL10 HSP90AA1 PRKDC FCER2 EGFR VDAC1 SMAD7 ZC3H12A CDH1 CXCL12 SERPINE1 PPARG RARA FANCD2 RIPK3 TP63 CYLD PIDD1 MAPK1 TNFSF11 MAPK3 PDPK1 CRADD HSP90AB1 TLR2 PRKCZ IKBKB IL9 EIF2AK3 IFI27 IL3 NPM1 ITGAV CSF3 PHLPP1 UNC5B FOXO3 SOCS3 YAP1 DAB2IP MKI67 ATG14 ESR2 PAWR BAG6 RB1CC1 NOS3 SOD1 AGER YWHAZ ARFGEF2 CXCL5 PI3 CHEK2 H2AX MAPK8 EGF MADD HP PTGS2 CSF2 PAK1 HRAS TFPI IAPP FGFR3 TNFSF10 CRP LEP FLT3 VCAM1 NLRP3 LCN2 CCR5 GCG RAF1 HIPK2 OLR1 NR4A1 DNM1L STK3 NFKBIA TNFAIP3 IGF1 F2R DNASE1L3 CASP6 MCL1 DDIT3 PSEN1 BMP4 TIMP1 HSPA5 MTOR ALOX5 BCL2L14 PLAUR IL18 MEF2A ITGB1 S100A9 MAP3K14 F3 AKT1 GADD45A UNC5A IL1B TRIAP1 ACHE PTPRC BAD IRF3 IGF2 TNNI3 NRP1 IL17A NFKB1 CASP3 IL13 SRC NFKB2 MET BEX3 FOXO1 GADD45B TMBIM1 JAK2 LMNA HSPB1 TXN FCMR TP53 JUN PROC BCAP31 SQSTM1 TNFSF12 TRAF1 TNFRSF12A NOS2 SIVA1 CASP8 FOS BIRC6 MYCN KRAS F7 SKP2 RAC1 PLK1 NOTCH1 GSK3B TP73 MAP3K5 BRAF NGFR MYH6 CCL2 IFNB1 PTPN13 DFFB TNFRSF8 JAK1 CDC25C IRF1 CASP14 BIK SMPD1 FASN TOP1 BCL2A1 MAP3K7 RPS6KB1 ABCC1 TET2 FGFR1 TNFRSF21 DAPK3 ITGAM PML BMP2 CXCR3 CASP7 ROCK1 SIAH1 TNFRSF25 CAV1 SFPQ PIK3CG CCR6 DAXX ATG5 CDKN1A G0S2 IL24 PRKCA IL4R ACE C1QBP TIMP3 SELL HSPA4 NFE2L2 MLKL TNFRSF10C HMGB1 BAK1 SP1 CD40 PIK3C2A TNFRSF1A CDK1 CDKN2A DNAJA3 EIF2S1 CFLAR SYK BCL2L2-PABPN1 PDCD1 IGF1R YWHAB BIRC2 BCL2 ABCB1 F2 TLR3 RFFL PRPF8 CAT IFI6 LYN BECN1 CD69 TNFRSF10D ERBB2 HTT IL1A XIAP PMAIP1 CXCL8 CHEK1 F9 ATM CD8A CYCS BMP6 AR YWHAE PPARA FGF2 GAPDH TMBIM4 DAPK2 SOD2 TRADD IFNA1 CASP10 MAP2K4 MMP2 PRKN TGFA PIK3CA NDUFS4 IL7 CD27 EZH2 EGR1 BCL2L11 ITK BCL2L2 BOK BRCA1 SFTPD IL2RA MALT1 BAX ELANE YWHAG KITLG VEGFA CREB1 BCL2L12 DIABLO GSN TRAF2 PRNP BCL2L1 STAT1 DFFA BID CBL IL4 SIRT1 STAT6 ULK1 PTK2 IL15 IL5 FOXP3 SET HIF1A HMGCR PTEN IFNG EPO ALB PTK2B HSPA8 STK11 CCNB1 PRKAA1 ACIN1 AIFM1 FASLG APEX1 GSK3A E2F1 TNFRSF10B MAPK9 RNF34 CASP12 CASP9 MDM2 CDK2 INS HDAC9 CASP4 SERPINC1 APAF1 CAPN1 KRT18 MAP2K1 SFRP2 FGFR2 CHUK NTRK1 TERT DEDD PYCARD CD274 RELA MAPT DDX3X ODC1 CASP8AP2

Column: 41598_2025_91625_MOESM2_ESM.xlsx-Entotic_cell_death-id
Genes (18): TP53 GZMB EZR ATG5 MRTFA LPAR2 BECN1 RHOA MTOR MAP1LC3A CDC42 UVRAG DIAPH1 RUBCN CDH1 TNFSF10 CYBB RNF146

Column: 41598_2025_91625_MOESM2_ESM.xlsx-cuproptosis-id
Genes (46): MT-CO2 UBE2D2 FDX1 ULK1 ATP7B ULK2 UBE2D3 CDKN2A H3C1 MAP2K1 PDK1 UBE2D4 DLD LIPT1 COA6 SOD1 CCS SCO1 PDHA1 DLAT LIAS MT1A CCL8 CP MAP2K2 CD274 COX17 LOXL2 ATOX1 TYR SLC25A3 UBE2D1 ATP7A COX11 SLC31A1 MT-CO1 DBH AOC3 GLS PDE3B MT2A MTF1 VEGFA SLC31A2 PDHB SCO2

Column: 41598_2025_91625_MOESM2_ESM.xlsx-autophagy-id
Genes (221): KLHL24 PIK3C3 ULK2 ITGB4 SH3GLB1 RAF1 RUBCN ATG13 GRID2 RB1 TP63 FOS SQSTM1 CX3CL1 NLRC4 EEF2 BAX NRG1 PIK3R4 GAA RPTOR ATG16L1 ATF6 AMBRA1 BIRC6 SIRT1 TBK1 ATG2A EEF2K SUPT20H MAP2K7 PEX14 FKBP1A ATG14 EGFR ATG3 ST13 BAG1 CDKN2A MBTPS2 RAB24 PARP1 ATG101 PEA15 EIF2AK3 WIPI2 ATF4 ATG4A ATG7 HSPB8 CASP3 WDR45 NCKAP1 UVRAG BNIP3L SPHK1 MAPK1 TNFSF10 MAPK3 MTMR14 ATG4D KIF5B PPP1R15A CAPN10 ATG10 DRAM1 HSPA5 GNAI3 DNAJB9 WIPI1 ATG12 ERO1A NBR1 TMEM74 EIF2S1 ARNT TM9SF1 NAMPT BNIP1 HSPA8 HDAC6 NPC1 SAR1A VMP1 CANX RAB11A ATG9A RAB33B MLST8 RGS19 BIRC5 DAPK1 P4HB IL24 CTSL GABARAP GABARAPL1 CHMP2B PRKAR1A PTK6 IKBKB RACK1 ATG4C ULK3 CASP4 RAB1A ATIC VEGFA WDFY3 ULK1 MAP1LC3C PEX3 FADD NFE2L2 MAPK8 CAPN1 NRG2 DIRAS3 ZFYVE1 MYC ATG9B PRKCQ ERBB2 RAB5A ITGA3 SERPINA1 CALCOCO2 MTOR IKBKE PTEN ITPR1 PELP1 CCR2 VAMP3 DAPK2 BNIP3 BCL2L1 BCL2 CASP1 CTSB IFNG RELA EIF4EBP1 ARSA CCL2 BAK1 CAMKK2 CXCR4 STK11 HSP90AB1 PINK1 RAB7A TSC2 DLC1 RPS6KB1 APOL1 TP73 GRID1 DDIT3 CTSD USP10 FOXO1 ARSB MAP1LC3A CAPN2 MAPK9 SPNS1 LAMP1 TP53INP2 ATG16L2 FOXO3 MAPK8IP1 LAMP2 GABARAPL2 CASP8 NKX2-3 WDR45B DNAJB1 SESN2 EIF4G1 CLN3 RHEB TP53 CAPNS1 CDKN1A TSC1 BAG3 GAPDH ATG4B HIF1A HDAC1 NRG3 NAF1 PRKCD NFKB1 EIF2AK2 GOPC CFLAR VAMP7 IRGM CHMP4B CDKN1B RB1CC1 SIRT2 HGS ERN1 ITGB1 FAS FKBP1B ATG5 TUSC1 EDEM1 ITGA6 ATG2B CD46 MAP1LC3B PRKAB1 PRKN BECN1 RAC1 BID

Column: 41598_2025_91625_MOESM2_ESM.xlsx-Apoptosis_like_morphology-id
Genes (143): NDE1 ADIPOQ PLAAT4 CASP7 TUBB CHP1 BCL2 MAPK14 APAF1 ATOH1 MDM2 PSIP1 TREX1 APOL1 RASSF1 TERT ATP12A BIK BCL2L10 ATRIP DNASE1 JAK2 ENDOG RUNX3 MAPK8 HTRA2 MAPK13 F2R MAP3K1 PRDX5 GPR87 SERPINB9 NOS3 BECN1 LALBA XDH RAF1 FAM111A SIRT1 ANKRD36B TOP3B TNF SQLE SNCA PRKCE TNFSF10 ANXA5 FDFT1 LINGO1 RPS5 EDNRB STK17B CASP2 H3C15 NOS2 VDAC1 SIRT2 SALL4 MAPK1 CASP9 SLC6A3 TUBA4A PPP3R2 DNAH8 H1-1 CCND1 EPO CD47 GSN CASP1 CD4 HERPUD1 EDN1 IDO1 LEP CAV1 LTF TP73 BIRC5 ADRB3 SIRT3 CUL3 ANXA1 CYCS BCL2L11 H2BC21 IL3 DYNC1I2 FDPS TGM1 MKI67 PRKCA EGFR GLI1 BAD WNK3 MIOX MCL1 AR BAK1 JAK3 ETS1 BCL2L1 PTCH1 CAT PRKCD FAS USP9X CASP6 PDE5A NOS1 CD44 TFPT TP53 PRDX6 THBS1 REN BAX CASP3 CD40 PDGFD GZMA TDRD3 UBE3C CDKN1A MYC BCL2L2 TNFRSF10B VIM TUBA1B APP PLA2G4A NME1 STAT5A CAPN1 PRDX4 PARP1 TNFRSF10A TLR3 AIFM1 JUN GADD45A TERF1

Column: 41598_2025_91625_MOESM2_ESM.xlsx-anoikis-id
Genes (27): DAPK2 AKT1 STK11 NTRK2 MCL1 PDK4 CRYBA1 CHEK2 SNAI2 MTOR TLE1 PTK2 NOTCH1 MAP3K7 ITGA5 E2F1 PTRH2 SRC PIK3CA ITGB1 CAV1 CEACAM5 TSC2 IKBKG CEACAM6 BRMS1 BCL2
